Paper: PMC6045584
Source: Rummagene, which extracts columns of genes from supplementary tables. Genes are given as human symbols even where the study used another organism, and not in the table's order.

Column: 41598_2018_29043_MOESM9_ESM.xlsx-Supp_Table_8-Gene_names
Caption: expressed proteins that might explain the PARPi sensitivity phenotype in LM7 cells (Supplementary Table **8**)  Supplementary Table 8
Genes (103): ACADS, ACTA2, AHNAK2, AIF1L, ALDH1A1, ATXN2L, BCR, BDH1, CADM4, CASP8, CD82, CDKN2A, CHCHD6, CHN1, CKB, CLIC2, CNN1, COL14A1, COQ8A, CRIP2, CTSL, CTU1, CXADR, DDX60, DNM1L, DPYSL4, EHD3, ERRFI1, ESYT1, F2R, FABP3, FADS3, FBXW9, FMNL1, FOXJ3, GAB1, GBP1, GBP2, GFER, GPR50, HOMER1, IFRD2, KYNU, LAMP2, LARS2, LRCH4, MAP9, MAPK14, MEGF8, MOCS3, MPDZ, MPP1, MRPL34, MRPS33, MSH3, NAPRT, NCOA6, NDRG2, NES, NME6, NOP14, NUAK1, PCDH7, PDGFRB, PDK1, PDLIM3, PIK3CD, POMGNT1, PPP1R12B, PRDX2, PRKG1, PRXL2A, PYCARD, RAD54L2, RECQL4, REXO4, S100A4, SBF2, SELENBP1, SERPINB5, SHARPIN, SLC27A1, SLC37A4, SMARCA1, SMG9, SMPDL3B, SNRNP27, SQOR, SYK, SYNE3, SYNGR1, TES, TGM3, TLE4, TPM2, TRABD, TTL, TUT7, UQCC3, USP15, ZFYVE1, ZMYM3, ZSCAN29
